Source: Rummagene, which extracts columns of genes from supplementary tables. Genes are given as human symbols even where the study used another organism, and not in the table's order.

Genes (5): CCL20, CXCL8, IL1B, IL33, TGFB1
Column: 41467_2023_39484_MOESM4_ESM.xlsx-Fig_7C-Unnamed_1

Paper: PMC10313793
